Gene lists read by software from the paper's tables and supplementary files (Rummagene). Names were converted to human gene symbols, whatever the organism studied; row order is not kept.

Genes (8): BMP2, DRAM1, F2R, HEY2, NUP107, PXDN, RNF19A, SCG5
Column: 9886044.f1.docx-0-Gene
Caption: Supplementary Figure 1. Differential expression analysis of ERSGs in the TCGA dataset. (A) Heap map of the differential expression of ERSGs in the TCGA dataset. (B) Volcano plot of DE-ERSGs in the TCGA dataset. (red dots: up-regulated genes, black dots: genes with no significant differences, green dots: down-regulated genes). Supplementary Figure 2. Differential expression analysis of ERSGs in the GSE108474 dataset. (A) Heap map of the differential expression of ERSGs in the GSE108474 set. (B) Volcano plot of DE-ERSGs in the GSE108474 set. (red dots: up-regulated genes, black dots: genes with no significant differences, green dots: down-regulated genes). Supplementary Figure 3. Differential expression analysis of ERSGs in the GSE4290 dataset. (A) Heap map of the differential expression of ERSGs in the GSE4290 set. (B) Volcano plot of DE-ERSGs in the GSE4290 dataset. (red dots: up-regulated genes, black dots: genes with no significant differences, green dots: down-regulated genes). Supplementary Figure 4. LASSO analysis based on the training set. (A) The minimum standard. (B) Coefficients. Supplementary Figure 5. Validation of differential expression of 8 genes by GEPIA database's data. Supplementary Figure 6. The testing results of model's performance based on GSE4412, GSE43378, and CGGA datasets. (A–C) The changes in sample's survival state with increasing risk score. (D–F) ROC curves reflecting model's prognostic predictive performance. (G–I) Kaplan–Meier survival curves reflecting model's prognostic discrimination performance. (J–L) The results of univariate Cox regression analysis to determine influencing factors of prognosis. (M–O) The results of multivariate Cox regression analysis to determine independent influencing factors of prognosis. Supplementary Figure 7. Calculate the relative importance of 8 PR-DE-ERSGs in glioma based on RF algorithm. (A–C) The error rates are influenced by the number of decision trees in three datasets, respectively. The x-axis represents the number of decision trees and the y-axis is the error rate. (D–F) The importance score of the 8 PR-DE-ERSGs in three datasets, respectively. The x-axis represents the importance index, and the y-axis represents the genes. (G–N) The ROC curves of 8 PR-DE-ERSGs from TCGA dataset. Supplementary Figure 8. Extending the model's clinical value. (A) Correlation analysis of risk scores with ICIs and m6A-related genes expression. (B–C) Differential expression analysis of ICIs and m6A-related genes in different risk-score subtypes, respectively. (D, F) Correlation analysis result between risk-score and ABCC1/ABCC3, respectively. (E, G) Differences in ABCC1/ABCC3 expression between different risk groups, respectively. Supplementary Table 1: the DE-FRGs used to construct the model and the corresponding coefficients. Supplementary Table 2. All primer sequences for qRT-PCR  Click here for additional data file

Paper: PMC9553508
